Gene lists read by software from the paper's tables and supplementary files (Rummagene). Names were converted to human gene symbols, whatever the organism studied; row order is not kept.

Genes (6): CEBPA, CLGN, FAM20C, SLC8B1, STRIP2, TEKT1
Column: mmc9.xlsx-RMC-Table_S6_List_of_hub_genes_the_WGCNA_modules_in_the_five_tissues

Genes (20): ACVR1C, ATL1, C12orf75, CAPN2, CHSY1, DDHD2, FABP4, GNAI1, ITIH5, LMOD1, MB21D2, NEDD9, S100A11, SLC16A9, SSTR2, STUM, TBC1D9, TLCD3A, TMEM119, TRPV2
Column: mmc9.xlsx-RMC-Unnamed_1

Genes (42): AKT3, ARAP3, ARHGEF9, ARSH, ATP1B3, CAPN11, CAV1, CAV2, CAVIN1, CAVIN3, COL4A2, CSPG4, DENND2A, DIPK2B, EBF1, ECSCR, ENDOD1, EOGT, FKBP9, GALNT18, HOXB4, HSPG2, ITGB1, JPH3, KCNH2, LAMA4, LRRC8C, NTN4, PALM2AKAP2, PCDH19, PPP2R2B, RAPGEF5, ROBO4, SDC3, SEMA3G, SEMA6C, SEPTIN4, TACC1, TGFBR2, TIE1, TNS1, WFDC1
Column: mmc9.xlsx-RMC-Unnamed_2; mmc9.xlsx-RMC-Unnamed_7

Genes (57): ADA, BAG5, BCAM, CA13, CA2, CCNL1, CREG1, DBR1, DCAF1, DMTN, EIF2AK4, EP300, FBXO3, GFI1B, GLE1, HBA1, HBE1, IKZF5, IRF1, JAK2, KDM7A, KEL, KLHL10, LARP1B, LDB1, MLLT10, MORC4, MPHOSPH8, MTMR3, MXD1, MYNN, NFE2L2, NRF1, PDIK1L, PHF3, PHTF1, POLR1B, R3HDM2, RBL2, SH2B3, SIRT1, SLC25A16, SLC25A37, SLC43A3, STAG2, STK26, TAL1, TAOK3, TFDP3, TMEM184B, TNRC6B, TRIM59, TXNDC9, UBR2, VASH1, WBP4, YY2
Column: mmc9.xlsx-RMC-Unnamed_3

Genes (21): ANKRD27, ATPSCKMT, CEP57, CEP97, CNOT10, DCP2, EEIG2, EP400, FAM78B, KBTBD8, KRT80, LIN54, NUP98, PRPSAP1, TADA1, TAF4B, TGFBRAP1, TM7SF3, URB2, USP38, WDR27
Column: mmc9.xlsx-RMC-Unnamed_4

Genes (11): ACTL6A, ALKBH8, FPGT, GSTCD, MAD1L1, NAF1, RFC4, SHQ1, TRMT44, WRNIP1, XRCC6
Column: mmc9.xlsx-RMC-Unnamed_5; mmc9.xlsx-RMC-Unnamed_10

Genes (78): ADAMTS12, ADAMTS19, AEBP1, AHNAK2, ANGPT2, ANTXR1, ARHGAP6, ARHGDIG, BICC1, CACHD1, CDR2L, CEP170, CERS4, CHPT1, CHSY3, CIBAR1, CLIP2, CNTNAP1, COL1A2, COL6A3, CTNNA2, CTNNAL1, DBN1, DDX60, ECM2, EFEMP1, EPDR1, EPHA3, FAM184A, FAM43A, FBLN2, FBXL7, FGFR1, FIBIN, GLI2, GPR63, GPX8, GULP1, HDGFL3, HOXB3, HTRA3, IGSF3, ISLR, ITGA11, ITPR1, KCNQ4, KIRREL1, LHFPL1, LRIG3, MIA2, MXRA7, NBL1, OGN, OSBPL5, OSR1, PCYT2, PDZRN3, PITPNM2, PRELP, PRR16, RAB34, RAI14, REEP5, SERPINH1, SGCE, SPINK5, SRPX, STXBP4, SYT11, TCF7L1, TGFB2, TGM1, TIAM2, TIPE3, TLL1, TSHZ2, VANGL2, WLS
Column: mmc9.xlsx-RMC-Unnamed_6

Genes (12): ACOX1, ALDH3A2, CAT, DHRS7, FGF12, GCGR, GGCT, HPD, IDH1, P2RY4, SCP2, SDSL
Column: mmc9.xlsx-RMC-Unnamed_8

Genes (73): ACSL5, ADK, AGMAT, AHCY, AIG1, ALB, AMDHD1, APOA4, APOA5, APOF, APOH, ATIC, AWAT1, BKGD, C2, C4A, CFI, CLDN15, CYB5R2, DCXR, DIO1, ERG28, ETNK2, F2, FADS1, FBP1, FGB, FOLR3, FPGS, GPLD1, GSTA2, HAL, HAO1, HGD, HMGCS2, HNF1A, ITIH2, ITIH3, MAMDC4, MAPRE2, MARVELD3, MAT1A, MYOF, NIPSNAP1, NT5DC4, NUDT5, PAFAH2, PCK2, PEMT, PHGDH, PPAT, PRPS2, PSPH, RDH16, SEC16B, SELENOI, SERPINC1, SERPIND1, SERPING1, SLC27A2, SPP2, SPR, TDO2, TKFC, TMEM97, TSPAN12, TTR, UPB1, UPP2, UROC1, VNN2, VTN, XPNPEP2
Column: mmc9.xlsx-RMC-Unnamed_9

Genes (60): ANLN, BARD1, BRCA1, BUB1B, CCDC77, CCNB1, CDC25A, CENPE, CENPH, CENPI, CENPL, CENPM, CEP128, CEP55, CHTF8, CLSPN, CPAP, CPEB1, DBF4, DEPDC1, DSCC1, ESCO2, ESPL1, GINS1, GTSE1, HAUS1, HAUS8, HMMR, KIF18A, KIF18B, KIF4B, KNSTRN, MAD2L1, MCM10, MIS18BP1, MYBL2, NCAPD2, NCAPD3, NCAPG, NDC80, NEIL3, NEK2, NPC1, NUF2, NUSAP1, PABPC1L, PASK, PLK1, RAB32, RACGAP1, RAD51, RFWD3, RRM2, TDRD1, TICRR, TMEM192, TPX2, TRIP13, TYMS, ZAR1
Column: mmc9.xlsx-RMC-Unnamed_11

Genes (45): ACAA2, ACADS, ATP5F1B, ATP5F1C, ATP5MC1, ATP5MF, ATP5MK, ATP5PB, ATP5PD, ATP5PF, ATP5PO, COQ9, COX4I1, COX5A, COX7C, COXFA4, IDH2, MCCC2, MDH1, MDH2, MFN1, MT-ATP6, MT-CO2, MT-CO3, MT-ND1, MT-ND3, NDUFA10, NDUFA11, NDUFA13, NDUFA9, NDUFAB1, NDUFB4, NDUFB5, NDUFB9, NDUFS3, NDUFS7, NDUFS8, NIPSNAP2, RPP25, SDHB, UQCR10, UQCRB, UQCRC2, UQCRFS1, UQCRQ
Column: mmc9.xlsx-RMC-Unnamed_12

Genes (50): ACTC1, ADIPOQ, AK1, ALDH1L2, ALPK3, ATP2A2, BMERB1, BMP7, C1orf198, CACNB4, CASTOR2, CMYA5, CRYAB, EEF1A2, EPB41L3, EXOC6B, FAM181A, GALNT13, GPD1L, HSPB7, KLHL23, KLHL38, LMCD1, LRRC75A, LYRM4, ME3, MYBPC3, MYH15, MYL3, NDRG4, NPPA, OBSCN, OXCT1, PDE4DIP, PFKM, PGM5, PLN, PPP1R12B, PYGB, RGS7BP, RNF207, SLC25A12, SPEG, SSPN, SVIL, TMEM52, TPM4, TTN, UNC5A, USP28
Column: mmc9.xlsx-RMC-Unnamed_13

Genes (19): BLK, CCR2, CD300LG, CD48, GMIP, GPR65, HAVCR1, IGSF1, IL2RG, ITGB2, LAPTM5, LCP1, MYO1F, NCF4, NCKAP1L, PTPN6, PTPRC, SLC2A6, SPI1
Column: mmc9.xlsx-RMC-Unnamed_14

Genes (32): AADAC, ANGPTL4, AXL, BPNT1, CAMK2G, DPYD, DUSP22, DYRK3, FABP7, GART, GJB1, KLHL7, ME1, MINPP1, MS4A4A, NR2F1, NR5A2, NT5C3A, PGM2, PGRMC1, PYGL, RAD51B, RNF130, SCPEP1, SGPL1, SLC29A3, SPTB, THRA, TKTL1, TLE1, TMEM123, VMP1
Column: mmc9.xlsx-RMC-Unnamed_15

Genes (18): ACVR1C, AGTR1, CDH20, DOC2B, FAM180A, GREM1, LRP2, NFASC, NPY4R, PCDHA1, PDE8B, PHEX, PLEKHN1, PLIN1, RET, SLC14A2, SOST, SSTR2
Column: mmc12.xlsx-TBC-Additional_file_8_List_of_tissue-specific_genes

Genes (48): ADCY8, AMER2, B3GALT5, BCAM, CACNG4, CBY2, CCR6, CHST9, CLIC6, CRACDL, DCDC2, DDX60, DRP2, EHF, EVPL, FAM162B, FAM81A, FAT2, FER1L6, GAL3ST1, GPR52, HEBP2, HMCN1, ISM1, KCNJ16, MAL, MSLN, MYO16, MYO5C, NOS1, NSUN7, PCDH15, RAB2B, RAB39A, RNF223, SCNN1B, SLC5A9, TMPRSS9, TNFRSF13C, TNFRSF8, TNIP3, TRIM50, TRPM6, VILL, VWA3A, WNT11, WNT7A, ZNF185
Column: mmc12.xlsx-TBC-Unnamed_2

Genes (81): A2M, ABCC2, ACSM3, ADH1C, ADH6, ALPI, APOA4, APOB, APOF, APOH, ARID3C, AWAT1, C1orf210, C5, C6, CFI, CLCN2, CLDN15, COCH, CREB3L3, DDC, DIO1, DPYS, F13B, F2, FAH, FGA, FGB, FGG, FOLR3, GAMT, GC, GFRA3, GPLD1, HAL, HAO1, HKDC1, HMGCS2, HNF1A, HNF4A, IGFBP1, ITIH2, ITIH3, KHK, KIFBP, KLB, KNG1, KYNU, MAMDC4, MASP1, MASP2, MAT1A, MBL2, OVCH1, PHGDH, PIGR, PIPOX, PPDPFL, PRKACA, PROC, PRPS2, REEP6, SCN4A, SERPINC1, SERPIND1, SLC16A5, SLC27A2, SLC38A4, SLC6A12, SPP2, STAB2, SULT1C3, TDO2, TGM1, TRHDE, TTC36, UGT1A1, UPB1, UROC1, VWCE, XPNPEP2
Column: mmc12.xlsx-TBC-Unnamed_4

Genes (127): ABCA4, ADGB, ADGRD2, ALG13, AMH, ANKRD22, ARG2, ARHGAP44, ASTN1, ATP8A2, B4GALNT4, BARD1, BRCA1, C17orf58, CCDC77, CCNJL, CENPE, CENPF, CENPI, CENPL, CENPM, CENPO, CENPP, CEP55, CFAP20DC, CFAP221, CFAP74, CIT, CNDP1, CNTNAP2, COL17A1, COL24A1, COL4A3, COL4A4, CPAP, CPNE4, CSMD2, CUBN, DEPDC1, DEPDC1B, DIAPH3, DIO3, DNA2, DNAAF8, DNAH1, DNAH12, DNAH7, DNMT3B, E2F2, E2F7, EFHC2, ELMOD1, EPX, FANCB, FANCF, FKBP6, FNDC7, FOXL2, FSTL4, GCM1, GDF9, GLDN, GRHL1, GTSE1, H1-8, IGSF11, KCNAB1, KCND2, KCNH1, KCNS3, KIF18A, KIF18B, KIF20B, KIF24, LRRC7, LRRC71, LRRC72, MAP6, MASTL, MCM10, MELK, MKRN3, MME, NCAPG2, NEFL, NEIL3, NKX6-2, NUF2, ODF2L, PASK, PAX9, PHYHIPL, PLCH1, PLEKHH1, PLS1, POU3F4, PPP1R36, PPP2R2C, PPP4R4, PTPN5, QRFPR, RAD54B, RBP3, RNF157, RSKR, RSPH3, SCUBE3, SFRP4, SGO1, SHC4, SIDT1, SPTLC3, STXBP5L, SVOP, TCFL5, TDRD1, TDRKH, TERT, TFAP2C, TLL2, TRAIP, USH2A, USP35, VRTN, ZAR1, ZAR1L, ZP3
Column: mmc12.xlsx-TBC-Unnamed_6

Genes (46): ACTC1, ACTN2, ADPRHL1, ALPK3, ASB12, ASB2, C10orf71, CMYA5, CRYAB, EEF1A2, FAM181A, FBXO40, HHATL, KCNJ12, KLHL23, KLHL34, KLHL38, LSMEM1, MLIP, MYBPC3, MYH15, MYH7B, MYL3, NLGN4X, NPPA, OBSCN, PCDH7, PFKM, PLA2G4F, PLN, PRKAA2, PRKAG3, PTN, RGS7BP, RPL3L, SBK1, SCN5A, SGCA, SMTNL1, SRL, TCAP, TMOD1, TNNI3K, TTN, UNC5A, XIRP1
Column: mmc12.xlsx-TBC-Unnamed_8

Genes (9): ACVR1C, ADTRP, CCDC169, GREM1, MSC, NFASC, PDE8B, SLC1A2, SSTR2
Column: mmc12.xlsx-RMC-Additional_file_8_List_of_tissue-specific_genes

Genes (33): ABCA12, ACSL6, ADGRF4, BCAM, C15orf62, CCL20, CELSR2, COL17A1, CYP26B1, DGKK, DUOX1, EVPL, FAM162B, FAT2, FER1L6, GALR3, GPR52, HEBP2, HRH4, ISM1, KREMEN1, KRT10, LCT, MYB, OVOL3, RAB2B, SCNN1B, SERPINB12, SOX21, SPDEF, VWA3A, WNT11, ZNF185
Column: mmc12.xlsx-RMC-Unnamed_2

Genes (58): A2M, ABCC2, AGMO, ALPI, APOA4, APOB, APOF, APOH, C5, C6, CFI, CLDN15, CMBL, DDC, DIO1, ETNK2, F2, F7, FABP1, FAH, FGA, FGB, FGG, FOLR3, GFRA3, GPLD1, HAL, HAO1, HGD, HMGCS2, HNF1A, ITIH2, ITIH3, KHK, KLB, KNG1, MAMDC4, MASP2, NT5DC4, OVCH1, PLG, PRKACA, PROC, PRPS2, RGS8, RGSL1, SCN4A, SERPINC1, SERPIND1, SLC16A5, SLC27A2, SLC38A4, SPP2, STAB2, TGM1, UPB1, UROC1, XPNPEP2
Column: mmc12.xlsx-RMC-Unnamed_4

Genes (183): ABCG4, ADAMTS18, ADGB, ADRA2C, AIFM3, ALK, AMH, ARG2, ARHGAP44, ARMC2, ARMC3, ASIC1, AXDND1, BARD1, BCO2, BIRC7, BNC2, BRCA1, BSX, C17orf58, CA10, CACNA1D, CACNA1E, CCDC148, CCDC77, CCNE2, CCNJL, CD2, CENPE, CENPF, CENPI, CENPL, CENPM, CENPO, CENPP, CEP55, CFAP221, CFAP58, CFAP74, CHGA, CHRM3, CHRNA1, CIT, CNDP1, CNTNAP2, COL24A1, COLQ, CPAP, CPEB1, CPNE4, CSMD2, CUBN, CYP17A1, DEPDC1, DEPDC1B, DIAPH3, DNA2, DNAAF6, DNAAF8, DNAH1, DNAH12, DNAH7, DNAI7, DNMT3B, DRD4, DSCC1, ECT2, EFHC2, ELAVL4, ELMOD1, ENO4, EXD1, FAM171B, FKBP6, FNDC7, FSTL4, FTO, GCM1, GFRA1, GPER1, GPR158, GRID1, GRID2, GRIN2C, GTSE1, H1-8, HENMT1, HMMR, HRH3, HTR4, IGF2BP1, IKZF2, IQCM, KCNA6, KCNIP4, KCNK17, KCNT1, KIF18A, KIF18B, KIF20B, KNDC1, LRRC4C, LRRC7, MANEAL, MAP1LC3C, MASTL, MCM10, MDGA1, MELK, MKRN3, MME, MMP10, MYO3B, MYO7B, MYOZ1, NACAD, NDC80, NEFH, NEIL3, NEK2, NGB, NGFR, NPAS3, NPY2R, NTMT2, NUF2, ODF2L, PASK, PCDH8, PCNX2, PGR, PLCH1, PLEKHH1, POLN, PPEF1, PPP1R36, PPP2R2C, PRKG2, PRLHR, RACGAP1, RAD54B, RLN3, RSKR, RSPH3, SHANK2, SHC4, SHCBP1, SLC35F1, SLC35G1, SLITRK4, SORCS1, SORCS2, SORCS3, SS18L1, STK32A, STXBP5L, SVOP, SYT1, SYT14, TCFL5, TDRD1, TDRKH, TERT, THBS4, TLL2, TMEM132B, TMEM132D, TMEM200C, TMPRSS7, TRAIP, TRPC7, TTK, ULK4, UNC80, VRTN, WASF1, WDR64, WNT8A, WSCD2, ZAR1, ZAR1L, ZGRF1, ZPLD1
Column: mmc12.xlsx-RMC-Unnamed_6

Genes (37): ACTC1, ACTN2, ADGRV1, ADPRHL1, ALPK2, ALPK3, C10orf71, CMYA5, CRYAB, EEF1A2, FAM181A, FBXO40, KLHL23, KLHL33, KLHL38, MYBPC3, MYH15, MYH7, MYH7B, MYL3, NPPA, OBSCN, PFKM, PLN, PRKAA2, PRKAG3, RYR2, SBSPON, SMTNL1, SRL, TBX20, TMOD1, TNNC1, TNNI3K, TTN, UNC5A, XIRP1
Column: mmc12.xlsx-RMC-Unnamed_8

Genes (384): ABI3, AR, ARF1, ARF3, ARF4, ARF5, ARID3B, ARID5A, ARNT, ARNT2, ASCL2, ATF1, ATF2, ATF3, ATF4, ATF7, BACH1, BACH2, BARX2, BATF, BATF3, BCL11A, BCL11B, BCL6, BHLHA15, BHLHE40, BHLHE41, BMAL1, BNC2, BSX, BTD, CAD, CAMTA1, CEBPA, CEBPB, CEBPD, CEBPG, CLOCK, CREB1, CREB3L1, CREB3L2, CREB3L4, CREB5, CREM, CTCF, CUX1, CUX2, E2F1, E2F2, E2F3, E2F4, E2F6, E2F7, E2F8, EBF1, EBF3, EGR1, EGR3, EHF, ELF1, ELF2, ELF3, ELK3, ELK4, EOMES, EPAS1, ERG, ESR1, ESRRB, ESRRG, ETS1, ETS2, ETV1, ETV3, ETV4, ETV5, ETV6, ETV7, FAR1, FHL1, FLI1, FOS, FOSL2, FOXC2, FOXI1, FOXJ3, FOXK1, FOXK2, FOXL2, FOXN3, FOXO1, FOXO4, FOXO6, FOXP1, FOXP2, FOXP4, GABPA, GATA2, GATA3, GATA5, GATA6, GBF1, GCM1, GFI1, GFI1B, GLI1, GLI2, GLI3, GLIS1, GLIS2, GMEB1, GMEB2, GRHL1, GRN, HAND2, HAT1, HES1, HESX1, HEY1, HEY2, HHEX, HIC1, HIC2, HIF1A, HINFP, HLF, HMBOX1, HMGA1, HNF1A, HNF4A, HOXA2, HOXA3, HOXA4, HOXA7, HOXB1, HOXB2, HOXB3, HOXB4, HOXB5, HOXB7, HSF1, HSF2, HSF4, IKZF1, IKZF3, IRF1, IRF2, IRF4, IRF5, IRF6, IRF7, IRF8, IRF9, ISL2, JDP2, JUN, JUND, KLF10, KLF11, KLF12, KLF13, KLF15, KLF2, KLF3, KLF5, KLF6, KLF7, KLF9, LEF1, LHX6, LHX8, LIN54, MAF, MAFB, MAFF, MAFG, MAFK, MAX, MECOM, MEF2A, MEF2B, MEF2C, MEF2D, MEIS1, MEIS2, MEOX2, MGA, MGP, MITF, MLXIP, MLXIPL, MNT, MSC, MTF1, MXI1, MYB, MYBL1, MYBL2, MYC, MYCN, NFAT5, NFATC1, NFATC2, NFATC3, NFE2L1, NFE2L2, NFIA, NFIB, NFIC, NFIL3, NFIX, NFKB1, NFKB2, NFYA, NFYB, NFYC, NHLH1, NID1, NKX3-2, NKX6-2, NPAS2, NR1D1, NR1D2, NR1H3, NR2C1, NR2C2, NR2E1, NR2F1, NR2F2, NR2F6, NR3C1, NR3C2, NR4A1, NR4A2, NR5A2, NR6A1, NRF1, OSR1, OTP, PATZ1, PAX9, PBX1, PBX3, PDP1, PGR, PITX2, PITX3, PKNOX1, PKNOX2, PLAG1, PLAGL1, PLAGL2, POU1F1, POU2F1, POU3F4, PPARA, PPARD, PPARG, PRDM1, PRDM15, PRDM4, PRDM5, PROX1, PRRX2, RARA, RARB, RBPJ, REL, REST, RFX2, RFX3, RFX5, RFX7, RORA, RORC, RREB1, RUNX1, RUNX2, RUNX3, RXRA, RXRG, SATB1, SIX1, SMAD2, SMAD3, SMAD4, SMAD5, SNAI1, SNAI2, SOX11, SOX13, SOX17, SOX18, SOX21, SOX5, SOX6, SOX7, SOX8, SOX9, SP1, SP2, SP3, SP4, SPDEF, SPI1, SREBF1, SREBF2, SRF, STAT1, STAT2, STAT3, STAT4, STAT5A, STAT6, TAL1, TBP, TBX1, TBX2, TBX20, TBX21, TBX3, TBX6, TBXT, TCF12, TCF21, TCF3, TCF4, TCF7, TCF7L1, TCF7L2, TCFL5, TCP1, TEAD1, TEAD3, TEAD4, TEF, TFAP2C, TFAP4, TFCP2, TFCP2L1, TFEB, TGIF1, TGIF2, THRA, THRB, TP63, TP73, TRPS1, TTK, TWIST1, TWIST2, USF1, VDR, VEZF1, WT1, XBP1, YAP1, YY2, ZBED1, ZBED4, ZBTB11, ZBTB14, ZBTB17, ZBTB18, ZBTB2, ZBTB24, ZBTB26, ZBTB32, ZBTB33, ZBTB7A, ZBTB7B, ZEB1, ZFX, ZNF143, ZNF148, ZNF341, ZNF384, ZNF410, ZNF423, ZNF652, ZNF692, ZNF740, ZNF76, ZNF770
Column: mmc14.xlsx-AB-Unnamed_1; mmc14.xlsx-LU-Unnamed_1; mmc14.xlsx-LI-Unnamed_1; mmc14.xlsx-OV-Unnamed_1; mmc14.xlsx-HE-Unnamed_1

Genes (380): ABI3, AR, ARF1, ARF3, ARF4, ARF5, ARID3B, ARID5A, ARNT, ARNT2, ASCL2, ATF1, ATF2, ATF3, ATF4, ATF7, BACH1, BACH2, BARX2, BATF, BATF3, BCL11A, BCL11B, BCL6, BHLHA15, BHLHE40, BHLHE41, BMAL1, BNC2, BSX, BTD, CAD, CAMTA1, CEBPA, CEBPB, CEBPD, CEBPG, CLOCK, CREB1, CREB3L1, CREB3L2, CREB3L4, CREB5, CREM, CTCF, CUX1, CUX2, E2F1, E2F2, E2F3, E2F4, E2F6, E2F7, E2F8, EBF1, EBF3, EGR1, EGR3, EHF, ELF1, ELF2, ELF3, ELK3, ELK4, EOMES, EPAS1, ERG, ESR1, ESRRB, ESRRG, ETS1, ETS2, ETV1, ETV3, ETV4, ETV5, ETV6, ETV7, FAR1, FHL1, FLI1, FOS, FOSL2, FOXC2, FOXI1, FOXJ3, FOXK1, FOXK2, FOXL2, FOXN3, FOXO1, FOXO4, FOXO6, FOXP1, FOXP2, FOXP4, GABPA, GATA2, GATA3, GATA5, GATA6, GBF1, GCM1, GFI1, GFI1B, GLI1, GLI2, GLI3, GLIS2, GMEB1, GMEB2, GRHL1, GRN, HAND2, HAT1, HES1, HESX1, HEY1, HEY2, HHEX, HIC1, HIC2, HIF1A, HINFP, HLF, HMBOX1, HMGA1, HNF1A, HNF4A, HOXA2, HOXA3, HOXA4, HOXA7, HOXB1, HOXB2, HOXB3, HOXB4, HOXB5, HOXB7, HSF1, HSF2, IKZF1, IKZF3, IRF1, IRF2, IRF4, IRF5, IRF6, IRF7, IRF8, IRF9, ISL2, JDP2, JUN, JUND, KLF10, KLF11, KLF12, KLF13, KLF15, KLF2, KLF3, KLF5, KLF6, KLF7, KLF9, LEF1, LHX6, LHX8, LIN54, MAF, MAFB, MAFF, MAFG, MAFK, MAX, MECOM, MEF2A, MEF2B, MEF2C, MEF2D, MEIS1, MEIS2, MEOX2, MGA, MGP, MITF, MLXIP, MLXIPL, MNT, MSC, MTF1, MXI1, MYB, MYBL1, MYBL2, MYC, MYCN, NFAT5, NFATC1, NFATC2, NFATC3, NFE2L1, NFE2L2, NFIA, NFIB, NFIC, NFIL3, NFIX, NFKB1, NFKB2, NFYA, NFYB, NFYC, NHLH1, NID1, NKX3-2, NKX6-2, NPAS2, NR1D1, NR1D2, NR1H3, NR2C1, NR2C2, NR2E1, NR2F1, NR2F2, NR2F6, NR3C1, NR3C2, NR4A1, NR4A2, NR5A2, NR6A1, NRF1, OSR1, PATZ1, PAX9, PBX1, PBX3, PDP1, PGR, PITX2, PITX3, PKNOX1, PKNOX2, PLAG1, PLAGL1, PLAGL2, POU1F1, POU2F1, POU3F4, PPARA, PPARD, PPARG, PRDM1, PRDM15, PRDM4, PRDM5, PROX1, PRRX2, RARA, RARB, RBPJ, REL, REST, RFX2, RFX3, RFX5, RFX7, RORA, RORC, RREB1, RUNX1, RUNX2, RUNX3, RXRA, RXRG, SATB1, SIX1, SMAD2, SMAD3, SMAD4, SMAD5, SNAI1, SNAI2, SOX11, SOX13, SOX17, SOX18, SOX21, SOX5, SOX6, SOX7, SOX8, SOX9, SP1, SP2, SP3, SP4, SPDEF, SPI1, SREBF1, SREBF2, SRF, STAT1, STAT2, STAT3, STAT4, STAT5A, STAT6, TAL1, TBP, TBX1, TBX2, TBX21, TBX3, TBX6, TBXT, TCF12, TCF21, TCF3, TCF4, TCF7, TCF7L1, TCF7L2, TCFL5, TCP1, TEAD1, TEAD3, TEAD4, TEF, TFAP2C, TFAP4, TFCP2, TFCP2L1, TFEB, TGIF1, TGIF2, THRA, THRB, TP63, TP73, TRPS1, TTK, TWIST1, TWIST2, USF1, VDR, VEZF1, WT1, XBP1, YAP1, YY2, ZBED1, ZBED4, ZBTB11, ZBTB14, ZBTB17, ZBTB18, ZBTB2, ZBTB24, ZBTB26, ZBTB32, ZBTB33, ZBTB7A, ZBTB7B, ZEB1, ZFX, ZNF143, ZNF148, ZNF341, ZNF384, ZNF410, ZNF423, ZNF652, ZNF692, ZNF740, ZNF76, ZNF770
Column: mmc15.xlsx-TBC-Unnamed_2

Genes (410): ABI3, ACTC1, ALPK3, APOF, AR, ARF1, ARF3, ARF4, ARF5, ARID3B, ARID5A, ARNT, ARNT2, ASCL2, ATF1, ATF2, ATF3, ATF4, ATF7, BACH1, BACH2, BARX2, BATF, BATF3, BCL11A, BCL11B, BCL6, BHLHA15, BHLHE40, BHLHE41, BMAL1, BNC2, BSX, BTD, CAD, CAMTA1, CCDC77, CEBPA, CEBPB, CEBPD, CEBPG, CENPL, CENPM, CFI, CLOCK, CMYA5, CPAP, CPEB1, CREB1, CREB3L1, CREB3L2, CREB3L4, CREB5, CREM, CRYAB, CTCF, CUX1, DIO1, DSCC1, E2F1, E2F2, E2F3, E2F4, E2F6, E2F8, EBF1, EBF3, EEF1A2, EGR1, EGR3, ELF1, ELF2, ELF3, ELK3, ELK4, EOMES, EPAS1, ERG, ESR1, ESRRB, ESRRG, ETNK2, ETS1, ETS2, ETV1, ETV3, ETV4, ETV5, ETV6, ETV7, F2, FAM181A, FAR1, FHL1, FLI1, FOS, FOSL2, FOXI1, FOXJ3, FOXK1, FOXK2, FOXN3, FOXO1, FOXO4, FOXO6, FOXP1, FOXP2, FOXP4, GABPA, GATA2, GATA3, GATA5, GATA6, GBF1, GCM1, GFI1, GFI1B, GLI1, GLI2, GLI3, GLIS1, GLIS2, GMEB1, GMEB2, GRHL1, GRN, HAL, HAND2, HAO1, HAT1, HES1, HESX1, HEY1, HEY2, HGD, HHEX, HIC1, HIC2, HIF1A, HINFP, HLF, HMBOX1, HMGA1, HNF1A, HOXA2, HOXA3, HOXA4, HOXA7, HOXB2, HOXB3, HOXB4, HOXB5, HSF1, HSF2, HSF4, IKZF1, IKZF3, IRF1, IRF2, IRF4, IRF5, IRF6, IRF7, IRF8, IRF9, ISL2, ITIH2, JDP2, JUN, JUND, KLF10, KLF11, KLF12, KLF13, KLF15, KLF2, KLF3, KLF5, KLF6, KLF7, KLF9, KLHL23, KLHL38, LEF1, LHX8, LIN54, MAF, MAFB, MAFF, MAFG, MAFK, MAX, MCM10, MECOM, MEF2A, MEF2B, MEF2C, MEF2D, MEIS1, MEIS2, MEOX2, MGA, MGP, MITF, MLXIP, MLXIPL, MNT, MSC, MTF1, MXI1, MYB, MYBL1, MYBL2, MYBPC3, MYC, MYCN, MYH15, MYL3, NEIL3, NFAT5, NFATC1, NFATC2, NFATC3, NFE2L1, NFE2L2, NFIA, NFIB, NFIC, NFIL3, NFIX, NFKB1, NFKB2, NFYA, NFYB, NFYC, NHLH1, NID1, NKX3-2, NPAS2, NPPA, NR1D1, NR1D2, NR1H3, NR2C1, NR2C2, NR2E1, NR2F1, NR2F2, NR2F6, NR3C1, NR3C2, NR4A1, NR4A2, NR5A2, NR6A1, NRF1, OBSCN, OSR1, OTP, PASK, PATZ1, PBX1, PBX3, PDP1, PGR, PITX2, PITX3, PKNOX1, PKNOX2, PLAG1, PLAGL1, PLAGL2, PLN, POU2F1, PPARA, PPARD, PPARG, PRDM1, PRDM15, PRDM4, PRDM5, PROX1, PRPS2, RARA, RARB, RBPJ, REL, REST, RFX2, RFX3, RFX5, RFX7, RORA, RORC, RREB1, RUNX1, RUNX2, RUNX3, RXRA, RXRG, SATB1, SERPIND1, SIX1, SLC27A2, SMAD2, SMAD3, SMAD4, SMAD5, SNAI1, SNAI2, SOX11, SOX13, SOX17, SOX18, SOX21, SOX5, SOX6, SOX7, SOX8, SOX9, SP1, SP2, SP3, SP4, SPDEF, SPI1, SPP2, SREBF1, SREBF2, SRF, STAT1, STAT2, STAT3, STAT4, STAT5A, STAT6, TAL1, TBP, TBX1, TBX2, TBX20, TBX21, TBX3, TBX6, TBXT, TCF12, TCF21, TCF3, TCF4, TCF7, TCF7L1, TCF7L2, TCFL5, TCP1, TDRD1, TEAD1, TEAD3, TEAD4, TEF, TFAP2C, TFAP4, TFCP2, TFCP2L1, TFEB, TGIF1, TGIF2, THRA, THRB, TP63, TP73, TRPS1, TTK, TTN, TWIST2, UPB1, USF1, VDR, VEZF1, WT1, XBP1, XPNPEP2, YAP1, YY2, ZAR1, ZBED1, ZBED4, ZBTB11, ZBTB14, ZBTB17, ZBTB18, ZBTB2, ZBTB24, ZBTB26, ZBTB32, ZBTB33, ZBTB7A, ZBTB7B, ZEB1, ZFX, ZNF143, ZNF148, ZNF341, ZNF384, ZNF410, ZNF423, ZNF652, ZNF692, ZNF740, ZNF76, ZNF770
Column: mmc15.xlsx-RMC-Unnamed_2

Paper: PMC11910141 (part 5 of 5)
